Paper: PMC11291601
Source: Rummagene, which extracts columns of genes from supplementary tables. Genes are given as human symbols even where the study used another organism, and not in the table's order.

Column: 10142_2024_1410_MOESM6_ESM.xlsx-Cluster_Targets-Unnamed_1
Genes (358): A1BG ABI2 ABT1 ACSL4 ADAM12 ADNP2 ALDOA ANGPTL7 ANKRD33B APOL6 APOOL AREG ARHGDIA ARK2N ARL5B ARPC3 ATAD5 ATG12 ATP5MC3 ATP6V1E1 ATRX ATXN7L1 AVPR1A BAG4 BAP1 BBX BCL2 BCL2L11 BICD2 BICRA BICRAL BLTP3A BMI1 BRD3 BTC C21orf91 C6orf47 CAB39 CACNG8 CAMSAP2 CASP2 CCDC18 CCDC71L CCNE2 CCNT2 CD274 CDC14B CDCA4 CDK6 CDKN1B CDV3 CEBPG CELF1 CHML CKS2 CLDND1 CLEC2D CLIP1 CLPB COBLL1 COX6B1 CPS1 CREB1 CRKL CRLF3 CS CTNNB1 CYP1A1 CYP1B1 CYP4F11 DCBLD2 DDIT4 DDX53 DEK DENND11 DENND5B DICER1 DLC1 DLX5 DNAJB6 DNAJB9 DNAJC28 DNMT1 DNMT3A DNMT3B DPY19L1 E2F3 EGFR ELAVL2 ELMO2 ELOC EP300 EPHA2 EPHA7 ERBIN ERMP1 ERO1A ERRFI1 ETS1 ETV5 EZH2 FAM216B FCHO2 FERMT2 FKBP5 FLT1 FN1 FOXA2 FOXC1 FOXG1 FRS2 FSCN1 G3BP2 GATA4 GATA6 GDAP1 GEMIN2 GJA1 GNA13 GOT1 GPATCH8 GPX8 GRB2 GRHL1 GRPEL2 H2AZ1 HFE HGF HHIP HIF1A HMGB1 HNRNPA3 HNRNPAB HNRNPF HOXB5 HSPA4 IFTAP IGF2 IGF2BP1 IKBKB IL12RB2 IL4 INO80D IPO5 IRF2BPL IRS1 JUN KDR KEAP1 KIAA1549 KIAA1549L KIF13A KLF10 KLF11 KLF12 KLHL20 KLHL42 KRAS LDHA LHX1 LMNB1 LOX LPP M6PR MACC1 MALT1 MAMLD1 MAPK14 MAPK7 MARCHF6 MATR3 MBD5 MCL1 MDM4 MED13 MFF MKNK2 MLLT10 MNX1 MSN MTDH MYB MYC MYH10 N4BP2 NCOA2 NDST4 NGRN NLGN4X NOTCH1 NRBP1 NUFIP2 OGT OLA1 ONECUT2 OSTF1 OSTM1 OTX1 OXR1 PABPC1 PAK2 PARD6B PCDH8 PDCD4 PDPK1 PEX11A PGAM4 PGK1 PHB2 PHF14 PHLPP1 PIGW PIN1 PKD1 PLAG1 PLCG1 PLEKHG7 PMAIP1 PMEPA1 POFUT4 POLR3F PPA1 PPM1H PPP1R15B PPP1R18 PRELID2 PRKAA2 PROM1 PRRG4 PSD3 PSMD11 PSMD2 PTEN PTPN12 PTPN4 PTPRD QKI QRSL1 RAB18 RAB21 RAB23 RAB30 RAB3B RAB8B RAP2C RASSF2 RASSF8 RBBP4 RBM28 RERE RGL2 RHOA RIN2 RND3 RNF2 RO60 ROCK2 RPL12 RTL8C RUSF1 SCD5 SEC23A SEC24A SECISBP2L SEPTIN7 SEPTIN8 SERPINH1 SESN1 SHC1 SHCBP1 SHOC2 SHOX2 SKIL SLC35D1 SLC5A8 SMAD2 SMAD3 SOD2 SOX17 SOX2 SP1 SPAG9 SPRYD4 SRF SRXN1 STAR STAT3 STX16 STXBP2 SUB1 SUPV3L1 SUZ12 TAF1D TBK1 TCF7L1 TCF7L2 TFAM TFRC TGFB2 THAP5 THRB TIMP2 TJAP1 TMEM119 TMEM70 TMOD3 TMT1A TNFRSF10B TNKS2 TP53 TP53INP1 TPD52L1 TRAM1 TRAPPC2B TRIM56 TRMT112 TUBB TUBB2A TXNDC16 UBASH3B UBE2D1 UHMK1 UNC119B UQCRFS1 USP53 VAC14 VCAM1 VEGFA WASF3 WDR37 WNT1 WNT16 WWTR1 XIAP XPOT YAE1 YAP1 YEATS4 YME1L1 YRDC ZBTB34 ZEB1 ZEB2 ZFHX4 ZFPM2 ZMAT3 ZMAT4 ZNF117 ZNF138 ZNF254 ZNF292 ZNF431 ZNF621 ZNF639 ZNF675 ZNF805 ZNF90 ZNF99

Column: 10142_2024_1410_MOESM6_ESM.xlsx-Cluster_Targets-Tumor_supressor_genes
Genes (23): ABI2 CDK6 DICER1 DLC1 ERRFI1 GJA1 KLF10 NOTCH1 PDCD4 PHLPP1 PKD1 PRKAA2 PTEN PTPRD RASSF2 RASSF8 RHOA RND3 SMAD2 SOD2 STAT3 THRB YAP1

Column: 10142_2024_1410_MOESM6_ESM.xlsx-Cluster_Targets-Unnamed_4
Genes (23): CDK6 DICER1 DLC1 EPHA2 ERRFI1 FOXC1 GJA1 KLF10 LOX NOTCH1 PDCD4 PRKAA2 PTEN RASSF2 RASSF8 RND3 SMAD2 SOD2 STAT3 THRB TNFRSF10B YAP1 ZNF292

Column: 10142_2024_1410_MOESM6_ESM.xlsx-Cluster_Targets-Unnamed_5
Genes (19): ABI2 BAP1 BCL2L11 CDK6 DICER1 DLC1 FOXC1 HIF1A PHLPP1 PRKAA2 PTPRD RASSF8 RHOA SKIL SMAD2 STAT3 SUZ12 THRB YAP1

Column: 10142_2024_1410_MOESM6_ESM.xlsx-Cluster_Targets-Unnamed_6
Genes (22): ABI2 CDKN1B DLC1 ERRFI1 FOXA2 KLF10 NOTCH1 PKD1 PTEN PTPN12 PTPRD RASSF2 RASSF8 RHOA SLC5A8 SOD2 STAT3 TCF7L2 THRB TNFRSF10B TP53INP1 YAP1

Column: 10142_2024_1410_MOESM6_ESM.xlsx-Cluster_Targets-Unnamed_7
Genes (23): ABI2 CDK6 CDKN1B DICER1 DLC1 ERRFI1 GJA1 KLF10 LOX NOTCH1 PCDH8 PDCD4 PHLPP1 PRKAA2 PTEN PTPRD RASSF2 RASSF8 RND3 SMAD2 THRB YAP1 ZNF292

Column: 10142_2024_1410_MOESM6_ESM.xlsx-Cluster_Targets-Unnamed_8
Genes (5): ABI2 DLC1 RASSF8 THRB YAP1

Column: 10142_2024_1410_MOESM6_ESM.xlsx-Cluster_Targets-Oncogenes
Genes (6): DLX5 EGFR EZH2 IGF2BP1 MACC1 SOX2

Column: 10142_2024_1410_MOESM6_ESM.xlsx-Cluster_Targets-Unnamed_11
Genes (5): FOXG1 IGF2BP1 LHX1 MYB SOX2
